Source: Rummagene, which extracts columns of genes from supplementary tables. Genes are given as human symbols even where the study used another organism, and not in the table's order.

Genes (253): ABT1, ACADVL, ACYP2, ADSL, ALDOA, APH1A, ARID5A, ARID5B, ARIH2, ARL6IP1, ARPC1B, ASAH1, ATF7IP2, ATG2A, ATP6V0C, ATP6V1G1, AUTS2, B4GALT1, BBLN, BCAS2, BIN2, BTF3, BTG2, BTG3, C15orf61, C1QBP, C9orf78, CACYBP, CARHSP1, CASP4, CBLL1, CCDC59, CCNT1, CD5, CD55, CD6, CD69, CD7, CD74, CDKN1B, CEBPZ, CEMIP2, CHCHD3, CHMP3, CIRBP, CLDND1, CLEC2B, CLPP, CNPY3, COX19, COX5B, CREM, CRIP1, CRTAP, CSNK2B, CTLA4, CXCR4, CYTIP, DBF4, DCTN3, DDA1, DDIT4, DDX6, DNAJB1, DNAJB6, DNTTIP2, DPP7, DTD1, DUSP12, DUSP2, DYNLT1, ECH1, EEF1B2, EEF1G, EEF2, EIF1, EIF3D, EIF3G, EIF3H, EIF3L, EIF4A1, EIF5, ELF2, EMD, EML4, ERLEC1, ETF1, FAM174C, FBL, FBXL5, FBXO7, FKBP11, FOSL2, FOXN3, FTH1, FXYD5, GAPDH, GET3, GPS1, GTF2B, GUK1, GYPC, H1-4, H2AJ, H3-3B, HERPUD1, HLA-DQB1, HMGA1, HMGB2, HMGN1, HNRNPA1, IFITM2, INO80E, INTS11, IRF1, ISCA1, ISG20, ITGB1BP1, JUNB, KLF3, KXD1, LAPTM5, LDHA, LDHB, LENG1, LITAF, LSM10, M6PR, MAP3K8, MAPK1IP1L, MCRIP1, MDH2, MEA1, MIER1, MOAP1, MRPL10, MRPL43, MRPL54, MRPS16, MRPS24, MT1F, MTFP1, MTLN, N4BP2L1, NAA10, NACA, NARF, NCBP2AS2, NDUFA13, NDUFA6, NDUFB9, NDUFS4, NDUFS5, NFKBIA, NME2, NOL7, NSA2, OLA1, OSER1, OVCA2, P2RY8, PABPC1, PCGF5, PCIF1, PDCL3, PDE4B, PDE4D, PEBP1, PGLS, PHB1, PHF20, PIGT, PIK3R1, PLSCR3, PNKP, POLR1D, PRDM1, PSMA1, PSMD7, PTP4A1, PTPRCAP, RAB5C, RACK1, RBM8A, RBMX, RHOG, RNASEK, RNASET2, RNF114, RNF125, RNF7, RSAD1, RUNX3, SAMSN1, SAP18, SAP30BP, SARAF, SARNP, SCAND1, SCNM1, SDHB, SELENOK, SF3A1, SF3A2, SGF29, SH2D2A, SHISA5, SLA2, SLC25A5, SLC25A6, SLC2A3, SLIRP, SMAP1, SNRPB, SNRPC, SNRPN, SOD2, SPOCK2, SQSTM1, SREK1IP1, SRGN, SRP14, SRP72, SRRT, SRSF7, STRAP, SYAP1, SYTL3, TAF1D, TENT5C, TMEM11, TNFAIP3, TOMM20, TPT1, UBE2J1, UBE2V1, UFC1, UFD1, UNC13D, UQCRC2, UQCRFS1, USP36, VPS37B, VPS51, ZBP1, ZC3H15, ZFAND2A, ZFP36, ZFP36L2, ZNF394, ZNF511, ZNF622, ZNRD2
Column: 42003_2023_5420_MOESM8_ESM.xlsx-DEGs_in_CD4_CTL-DEGs_in_CD4_CTL_between_BD_and_nonBD_groups_using_muscat
Caption: peripheral T cells in the scATAC-seq dataset and scRNA-seq dataset (Fig. 2c, Supplementary Fig. **5**)  Supplementary Data 5

Genes (943): AAMDC, AARSD1, AATF, ABHD11, ABHD14B, ABT1, ACAA2, ACAP3, ACBD6, ACTR5, ACY1, ACYP2, ADAM15, ADISSP, ADRM1, ADSL, AEN, AFG3L2, AGBL5, AGO4, AGPAT1, AGTRAP, AHCY, AIP, AKT1S1, AKT2, ALDOA, ALG12, ALG5, ALKBH7, AMZ2, ANAPC15, ANP32B, ANXA5, AP5Z1, APBA3, APEX1, APH1A, APOO, AREG, ARF1, ARF3, ARFGAP1, ARHGDIA, ARHGDIB, ARHGEF18, ARID5A, ARID5B, ARL2, ARL6IP1, ARMH3, ARPC1B, ARPC4, ARPC5L, ARRB2, ARRDC2, ASB7, ASB8, ASMTL, ATF4, ATF5, ATF7IP2, ATP5F1C, ATP5F1D, ATP5MC2, ATP5PD, ATP6V0C, ATP6V1G1, ATXN7L3, AUP1, AURKAIP1, AXIN2, BABAM2, BAD, BAG6, BAIAP2, BBLN, BBS1, BCAS2, BCKDHA, BCL2L1, BCL2L12, BCL3, BET1L, BIN1, BIN2, BLOC1S5, BLVRA, BOLA3, BORCS7, BSCL2, BTF3, BTG2, BTG3, BUD23, C11orf24, C18orf21, C18orf32, C19orf38, C19orf47, C19orf53, C1QBP, CA11, CA5B, CALM3, CALR, CAPN15, CAPS, CARMIL2, CASP4, CCDC25, CCDC50, CCDC59, CCDC69, CCDC97, CCL28, CCNB1IP1, CCND3, CCNG1, CCNT1, CCT3, CCT8, CD37, CD5, CD55, CD59, CD6, CD69, CD7, CD81, CD83, CD99L2, CDC42, CDCA7L, CDIP1, CDK7, CDKN1B, CDKN2D, CDS2, CFAP410, CGRRF1, CHCHD2, CHCHD3, CHID1, CHMP3, CHMP4A, CHMP6, CHPF2, CHRAC1, CHTF18, CIRBP, CKAP4, CLASRP, CLDND1, CLP1, CLPP, CLPTM1, CNBD2, CNBP, CNN2, CNOT1, CNOT3, CNP, CNPY3, COG3, COMMD3, COMMD9, COPE, COPS2, COX19, COX5A, COX5B, COX6A1, COX7A2, COX8A, COXFA4, CPQ, CPSF6, CRIP1, CS, CSAD, CSNK2B, CSRNP1, CSRP1, CTBP1, CTLA4, CTSD, CWC15, CYB561A3, CYB5R3, CYC1, DALRD3, DAP, DAZAP2, DBF4, DBNDD1, DCP1A, DCTN1, DCTN3, DCTN4, DCTN6, DDIT4, DDX27, DDX28, DDX47, DDX49, DDX50, DDX6, DEDD, DEDD2, DEF8, DEMA1, DGCR6L, DHRS4, DLGAP4, DLST, DMAC2, DMAP1, DNAJB1, DNAJB9, DNAJC11, DNAJC4, DNAJC9, DNTTIP2, DPH1, DPH2, DPH7, DPM2, DPP9, DRG1, DRG2, DTD1, DTD2, DUS1L, DUS2, DUS3L, DUSP12, DUSP2, DYNLT1, DYNLT2B, ECD, ECE1, ECH1, ECSIT, EDF1, EDRF1, EEF1A1, EEF1AKMT2, EEF1B2, EEF1D, EEF1E1, EEF1G, EEF2, EIF1, EIF1B, EIF2A, EIF2S3, EIF3C, EIF3D, EIF3F, EIF3G, EIF3H, EIF3K, EIF3L, EIF4A1, EIF4EBP1, EIF4EBP3, EIF4H, EIF5, EIF5A, ELF2, ELK1, EMC4, EMD, EMG1, ENOX2, ENSA, ENTPD6, ERGIC3, ERP29, ERV3-1, ETFB, EVI2B, EXD3, EXOG, F11R, FABP5, FAM120C, FAM174C, FAM234A, FAM53B, FARS2, FAU, FCGRT, FIS1, FLNA, FLT3LG, FOXK1, FOXN3, FOXP3, FTH1, FTL, FXR1, FXYD5, G3BP2, G6PC3, G6PD, GABARAP, GABBR1, GADD45A, GADD45B, GADD45GIP1, GALNS, GALNT2, GAPDH, GATAD2A, GCSH, GGA3, GLYCTK, GMFG, GNPTG, GPR150, GPS1, GPSM3, GRAMD1B, GRPEL1, GSDMD, GSTP1, GTF2F1, GTF2H4, GTF3A, GTF3C5, GTF3C6, GUK1, GYPC, H2AJ, H3-3B, HCFC1R1, HDAC10, HDAC5, HERPUD1, HEXA, HIGD1A, HIGD2A, HINT2, HIVEP3, HMGA1, HNRNPA0, HNRNPA1, HNRNPDL, HNRNPK, HNRNPM, HS1BP3, HSBP1L1, HSD17B10, HSF1, HSPA5, HUS1, ICOS, IDH3G, IER2, IER3IP1, IFI27L1, IFITM1, IFITM2, IGBP1, IGFLR1, IL2RG, ILF2, IMPDH1, INF2, INO80E, INPP5K, INTS1, INTS10, INTS11, IRF1, IRF2BP2, IRS2, ISCA1, ISG20, ISY1, ITGB1BP1, ITM2C, ITPK1, ITPKB, ITPRIP, JAGN1, JOSD2, JUNB, KARS1, KBTBD4, KDELR1, KIAA1143, KLF10, KTI12, KXD1, LAMTOR1, LAPTM5, LAS1L, LBHD1, LDHA, LEPROTL1, LETMD1, LGALS1, LGALS3BP, LGALS9, LIG1, LIPT2, LOC102724023, LRPAP1, LRPPRC, LRRC8D, LSM4, LSM7, LSP1, LSS, LTA4H, LY6E, LYSMD4, MAD1L1, MAD2L2, MAF1, MAFF, MAGED1, MAIP1, MAL, MALSU1, MAPK1IP1L, MCCC1, MCM5, MCRIP1, MCRIP2, MCUB, MCUR1, MDH2, MED10, MED25, MED6, MEI1, MEST, METTL26, METTL5, MFGE8, MGAT4A, MICOS10, MIF, MIF4GD, MKNK2, MLLT1, MOAP1, MOB4, MPG, MPP1, MPST, MPZL3, MROH1, MRPL12, MRPL30, MRPL37, MRPL38, MRPL40, MRPL43, MRPL44, MRPL49, MRPL54, MRPS12, MRPS15, MRPS16, MRPS17, MRPS2, MRPS24, MTFP1, MTHFD2, MTMR12, MVK, MVP, MYDGF, MYO1G, MZF1, N4BP2L1, NAA10, NAA60, NACA, NAE1, NAGPA, NBDY, NBEAL1, NCBP2AS2, NCLN, NDUFA1, NDUFA11, NDUFA13, NDUFA7, NDUFA9, NDUFAF2, NDUFB11, NDUFB4, NDUFB8, NDUFB9, NDUFC1, NDUFC2, NDUFS4, NECAB3, NECAP2, NELFE, NFATC1, NFIC, NFKBIA, NFKBIL1, NHP2, NINJ1, NIPSNAP1, NME1, NME2, NME4, NMT1, NOA1, NOB1, NOC4L, NOL12, NOL7, NOP14, NOP2, NPIPA1, NR1D1, NR4A2, NRM, NSA2, NSRP1, NT5C3B, NUBP1, NUDC, NUDCD3, NUDT14, NUDT22, NXT1, OGFOD3, OLA1, OSBPL10, OSER1, OTULINL, P2RY8, P4HB, PABPC1, PAM16, PARL, PARP6, PASK, PATZ1, PCED1B, PCGF5, PCIF1, PCMTD2, PCYT1A, PDAP1, PDCD5, PDK2, PEDS1, PEMT, PEPD, PER1, PET100, PET117, PEX10, PEX14, PEX39, PFDN1, PFKL, PFKP, PGAP2, PGGHG, PGLS, PHB1, PHB2, PHC1, PHLDB3, PIDD1, PIGT, PIK3IP1, PIK3R5, PIM1, PIM2, PIM3, PIN1, PKM, PLD3, PLEKHF2, PLEKHJ1, PLIN3, PLK3, PLP2, PLSCR3, PMPCA, PMPCB, PNPLA6, POFUT1, POLDIP2, POLR1D, POLR2C, POLR2J, POLR3C, POLRMT, PPA1, PPARD, PPDPF, PPIB, PPIF, PPM1N, PPP1R7, PPP6R2, PRAF2, PRCC, PRDM1, PRDX6, PRKAR1B, PRKCQ, PRMT2IP, PRMT5, PRPF31, PSKH1, PSMA1, PSMA2, PSMA6, PSMB1, PSMB6, PSMB7, PSMC1, PSMC3, PSMD4, PSMD7, PSME1, PSME2, PSMF1, PSMG4, PSTK, PTBP1, PTP4A3, PTPN2, PTPRCAP, PTRHD1, PUF60, PXN, R3HCC1, RAB3A, RAB5C, RAB9A, RABAC1, RABGEF1, RABL2B, RAC2, RACK1, RAD23A, RAP1GAP2, RASA3, RBCK1, RBIS, RBM3, RBM38, RBM4, RBM7, RBMX, RCC1, RCL1, RCN3, RCSD1, REC8, RECK, RELA, RFC2, RGS10, RHBDD2, RHNO1, RIN3, RIPK2, RLIM, RNASEK, RNF114, RNF26, RNF44, RNPEPL1, RPP21, RPUSD1, RPUSD2, RPUSD3, RRS1, RSAD1, RSL1D1, RWDD1, S100A10, S100A4, S100A6, SAP18, SAP25, SARAF, SARNP, SBDS, SBNO2, SCAND1, SDE2, SDHAF2, SDHB, SEC11C, SEC14L2, SEC22A, SEC62, SELENOW, SEMA4D, SERF2, SETD7, SF1, SF3A1, SF3A2, SF3B2, SF3B4, SFXN1, SGSH, SGSM3, SGTB, SH2D2A, SH3BP1, SH3YL1, SHFL, SHISA5, SHKBP1, SHMT2, SIGIRR, SIL1, SIPA1L3, SIVA1, SLC16A11, SLC19A1, SLC22A5, SLC25A39, SLC25A5, SLC25A6, SLC2A1, SLC2A3, SLC37A3, SLC38A5, SLC39A3, SLC3A2, SLC44A2, SLC50A1, SLC68A1, SLC75A1, SLC9A3, SMAP1, SMARCB1, SMDT1, SMIM26, SNAP47, SNRNP35, SNRPA, SNRPB, SNRPD1, SNRPD2, SNRPF, SNRPN, SOCS1, SOCS3, SOD1, SOD2, SON, SORD, SPAG7, SPATA20, SPHK2, SPINT2, SPNS3, SQOR, SREBF2, SREK1IP1, SRGAP2C, SRP14, SRRT, SSR2, ST13, ST6GALNAC1, STARD3, STIM1, STN1, STX10, STXBP2, SUPT3H, SUPT4H1, SUPT5H, SUPT7L, SURF2, SUV39H1, SVIP, SYNGR2, SYS1, SZRD1, TACO1, TADA2B, TAF6, TAGLN2, TAPBP, TARBP2, TARDBP, TBC1D17, TBC1D25, TBC1D5, TBCC, TBL3, TBXA2R, TCAF2, TCEA3, TCIRG1, TEN1, TFAP4, THAP4, THOC7, THOP1, TIMM10, TKT, TMA7, TMBIM4, TMC6, TMED3, TMEM141, TMEM143, TMEM18, TMEM219, TMEM220, TMEM242, TMEM243, TMEM256, TMEM39B, TMEM42, TMEM62, TNFSF8, TOE1, TOM1L2, TOMM22, TPD52, TRA2B, TRADD, TRAF3IP2, TRAF7, TRAPPC5, TRIAP1, TRIM28, TRIM34, TRIP4, TRMT1, TRMT2B, TSFM, TSKS, TSPO, TSPYL2, TUBA1B, TUFM, TXN, U2AF1, UBAP1, UBE2D2, UBE2J2, UBE2L3, UBE2M, UBE2V1, UBL7, UBQLN4, UBXN1, UCKL1, UFC1, UFD1, UNK, UPP1, UQCRC1, UQCRFS1, URM1, USB1, USP30, UTP4, VARS2, VAT1, VCF2, VDAC2, VIM, VPS16, VPS18, VPS33A, VPS37B, VPS4A, VPS51, WAS, WBP11, WDR13, WDR18, WDSUB1, YDJC, YJU2, YPEL5, ZBED1, ZBTB10, ZBTB16, ZBTB45, ZC3H12A, ZC3H3, ZC4H2, ZDHHC12, ZDHHC24, ZEB2, ZFAND2A, ZFP36, ZFP36L2, ZMAT5, ZNF101, ZNF107, ZNF138, ZNF14, ZNF160, ZNF202, ZNF254, ZNF256, ZNF32, ZNF331, ZNF350, ZNF354A, ZNF394, ZNF408, ZNF43, ZNF44, ZNF496, ZNF507, ZNF511, ZNF548, ZNF580, ZNF581, ZNF595, ZNF598, ZNF600, ZNF675, ZNF718, ZNF747, ZNF77, ZNF778, ZNF841, ZNF880, ZNHIT2, ZP3
Column: 42003_2023_5420_MOESM8_ESM.xlsx-DEGs_in_CD4_Naive-DEGs_in_CD4_Naive_between_BD_and_nonBD_groups_using_muscat
Caption: peripheral T cells in the scATAC-seq dataset and scRNA-seq dataset (Fig. 2c, Supplementary Fig. **5**)  Supplementary Data 5

Genes (557): AARSD1, ABHD14B, ABRAXAS1, ABT1, ACBD6, ACOT2, ADIPOR2, AGTPBP1, AHCY, AIMP1, AKR1A1, AKR1B1, ALDOA, AMD1, ANAPC15, ANKRD12, ANP32B, AP3M2, APEX1, APH1A, APRT, AQP3, ARHGAP1, ARHGAP4, ARHGDIA, ARID5B, ARIH2, ARL2, ARL6IP1, ARPC1B, ATF4, ATF7IP2, ATP5F1D, ATP5MC1, ATP5MC2, ATP6V0C, AUP1, BABAM1, BAG6, BBLN, BCAS2, BCCIP, BET1L, BEX2, BEX4, BFAR, BIN1, BIN2, BLVRA, BORCS7, BRIX1, BSG, BTF3, BTG2, BUD31, BZW2, C12orf75, C18orf21, C18orf32, C1QBP, C9orf78, CA5B, CALR, CAMLG, CASP4, CCDC59, CCND3, CCNT1, CCT3, CCT8, CD5, CD55, CD59, CD6, CD69, CD7, CDKN1B, CDKN2D, CENPT, CGRRF1, CHCHD3, CHCHD5, CHMP3, CHMP4A, CHMP6, CHRAC1, CIRBP, CLDND1, CLEC2B, CLNS1A, CLPP, CNOT1, CNP, COG3, COIL, COMMD6, COMMD9, COPS6, COX19, COX4I1, COX5A, COX6A1, COX7A2, CPD, CPSF6, CREM, CRIP1, CSNK2B, CSRNP1, CTBP1, CTLA4, CWC15, CXCR4, CYB5R4, CYTH2, DAP, DBF4, DCP1A, DCTN1, DDIT4, DDX19A, DDX28, DDX50, DEDD, DENND1C, DGCR6L, DGUOK, DHRS4, DMAC2, DNAJB1, DNAJB9, DNAJC3, DNAJC4, DNTTIP2, DPM2, DTD1, DUS3L, DUSP12, DUSP2, DYNLT1, ECH1, ECSIT, EDF1, EEF1A1, EEF1B2, EEF1D, EEF1G, EEF2, EIF1, EIF1B, EIF2A, EIF2S2, EIF2S3, EIF3D, EIF3F, EIF3H, EIF3I, EIF3K, EIF3L, EIF4A1, EIF4H, EIF5, EIF5A, ELF2, ELOF1, EMD, EMG1, ENO1, ENSA, ERGIC3, ERP29, ETF1, EXOC3, FAM162A, FAM174C, FAM32A, FARS2, FAU, FBL, FBXO33, FCHO1, FIS1, FKBP11, FLNA, FLT3LG, FRA10AC1, FRMD8, FTH1, FTL, FXYD5, G3BP2, GADD45B, GADD45GIP1, GAMT, GAPDH, GMPPA, GMPS, GTF2B, GTF3A, GYPC, H1-4, H2AJ, H3-3B, HADHA, HCFC1, HDAC10, HECA, HERPUD1, HEXA, HIGD2A, HMGA1, HNRNPA0, HNRNPA1, HNRNPDL, HNRNPM, HOOK2, HPS1, HSBP1L1, HSD17B10, HSF1, HSPA5, HSPA9, HUS1, HYI, ICOS, IER2, IFITM1, IFITM2, IFRD2, IGBP1, IGFLR1, IL23A, IL2RG, ILF2, IMPDH1, IMPDH2, INO80E, IRF1, ISCA1, JAGN1, JUNB, KBTBD4, KIAA1143, KIZ, KLHDC2, KLHDC7B, KRR1, KXD1, LAMTOR1, LAPTM5, LEPROTL1, LETMD1, LGALS3BP, LRPAP1, LSM12, LSM7, LTBP4, LY6E, LYRM4, MAD1L1, MAF1, MAGED1, MAL, MAP4K1, MAPK1IP1L, MCFD2, MCUB, MDH2, MED10, MED6, METAP2, METTL5, MFNG, MGAT4A, MICOS10, MICOS13, MLST8, MOAP1, MPC2, MRPL11, MRPL37, MRPL38, MRPL41, MRPL43, MRPL44, MRPL54, MRPL9, MRPS15, MRPS24, MRTO4, MSRA, MTFP1, MYO1G, N4BP2, NAA10, NAA20, NAA60, NACA, NBDY, NBEAL1, NCBP2AS2, NDUFA13, NDUFA5, NDUFAB1, NDUFB9, NDUFC2, NELFA, NFKBIA, NHP2, NINJ1, NME2, NME4, NOA1, NOL7, NOP2, NOSIP, NPDC1, NPM1, NR1D1, NR1H2, NR4A2, NSA2, NSG1, NT5C3B, NUP160, OLA1, OSER1, OXA1L, P2RY8, P4HB, PABPC1, PAFAH1B3, PASK, PCGF5, PCIF1, PCMTD2, PDCD5, PEDS1, PELI1, PEMT, PEPD, PER1, PET117, PEX39, PFDN1, PFDN5, PFKP, PGAP2, PGLS, PIEZO1, PIM1, PIM3, PJA1, PKM, PLK3, PLP2, PLSCR3, PML, PMPCB, POGK, POLR2C, POLR2I, POLR2J, PPA1, PPDPF, PPIB, PPP1R16B, PPP6R2, PPT1, PQBP1, PRDM1, PRDX5, PRDX6, PRMT2, PRORP, PRPSAP1, PSMA1, PSMB1, PSMB6, PSMC1, PSMC3, PSMD7, PSMF1, PSMG4, PSPC1, PTP4A1, PTPN1, PTPRCAP, PUF60, PXN, RAB5C, RABAC1, RABL2B, RACK1, RAD23A, RASA3, RBM3, RBM38, RBMX, RCC1, RECK, RELB, RGS10, RHBDD2, RILPL2, RIPK2, RNASEK, RNASET2, RNF114, RNF138, RNF4, RNPEPL1, RRS1, RSAD1, RSBN1, RSL1D1, RSL24D1, RUNX3, RUVBL2, RWDD1, SAP18, SARAF, SARNP, SBDS, SCAMP4, SCAND1, SDE2, SEC11C, SEC62, SELENOK, SENP5, SERP1, SF1, SF3A1, SF3A2, SF3B4, SGSM3, SGTB, SH3YL1, SHISA5, SHKBP1, SLC25A25, SLC25A39, SLC25A5, SLC25A6, SLC2A11, SLC2A3, SLC9A3, SLFN12L, SMAP1, SMARCB1, SMDT1, SMIM10L1, SMIM12, SMIM26, SMS, SNRNP35, SNRPD1, SNRPD2, SNRPF, SNRPN, SOCS1, SOCS3, SOD1, SOD2, SORBS3, SP2, SPAG7, SPOCK2, SPTLC1, SQOR, SRP14, SRP72, SRRT, SSR2, ST13, STARD3, STXBP2, SUGT1, SUPT3H, SURF4, SVIP, SYAP1, SYS1, TACC3, TAF8, TAGLN2, TAPBP, TCAF2, TCEA3, TGIF1, THOC7, TIMM9, TIMP1, TKT, TM9SF4, TMBIM4, TMC6, TMEM219, TMEM42, TNFAIP3, TNFSF8, TPT1, TRADD, TRAPPC2L, TRAPPC5, TRAPPC9, TRIM28, TSR2, TXN, U2AF1, UBE2J1, UBE2J2, UBE2V1, UBXN1, UCKL1, UFC1, UFD1, UIMC1, UPP1, UQCRB, UQCRFS1, URM1, USP7, UTP4, UXT, VAT1, VDAC2, VIM, VPS28, VPS37B, VPS4A, VPS51, WAS, WASHC2C, WBP1, WBP11, WDR18, XRCC1, YDJC, YPEL5, ZC3H12A, ZCRB1, ZFAND2A, ZFP36, ZFP36L2, ZNF101, ZNF107, ZNF136, ZNF22, ZNF32, ZNF331, ZNF394, ZNF428, ZNF44, ZNF511, ZNF585A
Column: 42003_2023_5420_MOESM8_ESM.xlsx-DEGs_in_CD4_TCM-DEGs_in_CD4_TCM_between_BD_and_nonBD_groups_using_muscat
Caption: peripheral T cells in the scATAC-seq dataset and scRNA-seq dataset (Fig. 2c, Supplementary Fig. **5**)  Supplementary Data 5

Genes (597): AAMDC, AARSD1, AATF, ABHD11, ABHD14B, ABT1, ACBD6, ADISSP, AFG3L2, AGA, AKT2, ALDOA, ALG12, ALKBH7, ALS2CL, ANAPC15, ANP32B, ANXA11, AP1G2, AP1S1, AP2A2, APBA3, APOO, AQP3, ARF3, ARHGAP10, ARHGDIA, ARID3B, ARID5B, ARL2, ARL6IP1, ARPC1B, ARPC4, ARRDC2, ATF7IP2, ATG2A, ATP5F1D, ATP5MC2, ATP5PD, ATP6V0C, AUP1, AURKAIP1, BAG6, BBLN, BCAS2, BCCIP, BCL3, BET1L, BIN1, BIN2, BLOC1S5, BLVRA, BORCS7, BSCL2, BTF3, BTG2, C11orf24, C11orf98, C15orf61, C18orf32, C1QBP, C22orf39, C5orf24, CALR, CASP4, CCDC50, CCDC59, CCDC86, CCND3, CCNT1, CCT3, CCT8, CD37, CD5, CD55, CD59, CD6, CD69, CD7, CD79A, CDKN1B, CDKN2D, CERS5, CHCHD3, CHCHD5, CHMP3, CHMP4A, CIRBP, CLDND1, CLEC2B, CLPP, CNBD2, CNN2, CNOT1, COG3, COMMD3, COPS6, COQ10B, COX4I1, COX5A, COX5B, CPSF6, CREM, CRIP1, CSNK2B, CSRNP1, CTBP1, CTLA4, CTSH, CXCR4, CYB561A3, DALRD3, DBF4, DBI, DCAF4, DCP1A, DCP2, DCTN4, DDIT4, DDX19B, DDX27, DDX28, DDX49, DEF8, DGCR6L, DHCR7, DHRS4, DNAJB1, DNAJC24, DNAJC4, DNTTIP2, DRG1, DTD1, DUS3L, DUSP12, DUSP2, DUSP23, DUSP5, DYNLT1, DYNLT2B, EAF1, ECH1, ECPAS, EDF1, EEF1A1, EEF1B2, EEF1D, EEF1E1, EEF1G, EEF2, EIF1, EIF2A, EIF3D, EIF3F, EIF3G, EIF3H, EIF3K, EIF3L, EIF4A1, EIF4H, EIF5, EIF5A, ELAPOR1, EMC4, EMD, EMG1, EPN1, ERGIC3, ERV3-1, ERVK3-1, ETFB, EVI2B, EWSR1, EXOG, FAAP100, FABP5, FAM174C, FAM193A, FAM24B, FARS2, FASTKD2, FAU, FCGRT, FEM1B, FERRY3, FHL3, FKBP11, FLNA, FLT3LG, FRS2, FTH1, FXYD5, G2E3, G3BP2, GADD45A, GADD45B, GALNT11, GAPDH, GFM1, GFPT1, GOSR2, GPS1, GRHPR, GRPEL1, GSTP1, GTF3A, GTF3C5, GUK1, GYPC, H2AJ, H3-3B, HCFC1R1, HDAC10, HDHD5, HERPUD1, HEXA, HIGD1A, HIGD2A, HINT2, HMGA1, HNRNPA0, HNRNPA1, HNRNPDL, HOOK2, HSF1, HSPA9, HSPB1, HTATIP2, ICOS, IER2, IFITM1, IFITM2, IFT52, IGBP1, IGFLR1, IKZF5, IL2RG, IMP3, IMPDH1, IMPDH2, INO80E, INTS1, INTS11, INTS12, IRF1, IRS2, ISCA1, ISG15, ISG20, ISY1, JOSD2, JUNB, KAT7, KBTBD2, KBTBD4, KDSR, KIAA1143, KLF10, KLHL12, KPNA5, KXD1, LAPTM5, LAS1L, LEPROTL1, LGALS9, LIPT2, LLPH, LOC102724023, LRPAP1, LRRC8D, LSM3, LSM7, LY6E, MAD1L1, MAF1, MAL, MAP2K7, MAP3K14, MAP3K8, MAPK1IP1L, MCUB, MDH2, MED10, MED16, MED6, MGAT4A, MICOS10, MOAP1, MOB4, MPG, MPZL3, MRPL10, MRPL11, MRPL30, MRPL37, MRPL38, MRPL43, MRPL44, MRPL54, MRPL58, MRPL9, MRPS15, MRPS17, MRPS24, MRPS30, MRPS35, MTFP1, MTMR14, MTREX, MYDGF, MZF1, N4BP2L1, NAA10, NACA, NBEAL1, NCBP2AS2, NDUFA13, NDUFA7, NDUFA9, NDUFAF6, NDUFB4, NDUFB8, NDUFB9, NDUFC2, NDUFS4, NECAB3, NFKBIA, NFKBIL1, NFU1, NHEJ1, NICOL1, NINJ1, NIP7, NIPSNAP2, NME1, NME2, NME4, NOL12, NOL7, NPDC1, NR1D1, NR4A2, NSA2, NSRP1, NT5C3B, NXT1, OGDH, OLA1, OSBPL2, OSBPL7, OSER1, PABPC1, PAFAH1B3, PAM16, PCGF5, PCIF1, PCMTD2, PDCD5, PDE4D, PEDS1, PELI1, PER1, PET117, PEX39, PFDN1, PFKL, PFKP, PGAP2, PGGHG, PGLS, PHB1, PHB2, PHF19, PHLDB3, PIK3R5, PIN1, PLD3, PLEKHJ1, PLIN3, PLK3, PLP2, PLSCR1, PLSCR3, PNPLA2, PNPLA6, POLD2, POLDIP2, POLR1D, POLR2C, POLR2E, POLR2J, PPDPF, PPIB, PPIF, PQBP1, PRAF2, PRDX5, PRMT2, PRMT5, PRORP, PRPF39, PRPS2, PSENEN, PSMA1, PSMA2, PSMA6, PSMB6, PSMC1, PSMC3, PSMD7, PSMG4, PTP4A3, PTPN2, PTPRCAP, PYCR2, R3HCC1, RAB5C, RABAC1, RABL2B, RACK1, RAD9A, RAPGEF1, RBCK1, RBM23, RBM38, RBM4, RBM7, RBMX, RCC1, RCSD1, RELA, RFC2, RGS10, RLIM, RNASEK, RNASET2, RNF114, RNF26, RNF7, RPP21, RPUSD1, RPUSD2, RPUSD3, RRS1, RSAD1, RSL1D1, RSL24D1, RUVBL2, RWDD1, SAP18, SARAF, SARNP, SBDS, SBNO2, SCAND1, SDE2, SDF4, SDHAF2, SEC11C, SELENOI, SELENOW, SENP5, SF3A2, SF3B4, SGCB, SGF29, SGSM3, SGTB, SIPA1L3, SIVA1, SKIC2, SLC25A26, SLC25A39, SLC25A5, SLC25A51, SLC25A6, SLC2A11, SLC2A3, SLC35A1, SLC3A2, SLC44A2, SLIRP, SLX9, SMARCB1, SMDT1, SMIM26, SNAP47, SNRPC, SNRPD2, SNRPN, SOCS1, SOCS3, SOD1, SOD2, SP140, SPAG7, SQOR, SREK1IP1, SRP72, SRSF10, SSRP1, ST13, ST6GALNAC1, STN1, STXBP2, STYXL1, SUPT5H, SUPV3L1, SYAP1, SYNGAP1, SYNGR2, SYS1, TAF8, TAF9, TARDBP, TAX1BP3, TBC1D17, TBL3, TCAF2, TCEA3, TCIRG1, TEN1, TENT5C, THAP4, THOC5, THOC7, THOP1, THUMPD2, TIMM10, TIMM10B, TIMM44, TIPARP, TKT, TMBIM4, TMC6, TMEM183A, TMEM256, TMIGD2, TNFSF8, TOMM22, TP53I13, TP53INP1, TPD52, TPT1, TRAPPC5, TRIB2, TRIM28, TRMT10C, TRMT61A, TUFM, TXN, U2AF1, UBAP1, UBE2F, UBE2L3, UBE2V1, UBXN1, UFD1, UQCRFS1, URM1, UROD, UROS, UTP4, UXT, VAT1, VIM, VMAC, VPS51, WAS, WASHC2A, WDR13, WDR45, WDR45B, WNT7A, YARS1, YDJC, YIF1B, ZBTB45, ZC3H12A, ZC3H3, ZC3H7B, ZFAND2A, ZFP36, ZFP36L2, ZMAT5, ZNF101, ZNF107, ZNF14, ZNF277, ZNF350, ZNF394, ZNF43, ZNF507, ZNF511, ZNF580, ZNF581, ZNHIT1
Column: 42003_2023_5420_MOESM8_ESM.xlsx-DEGs_in_CD4_Tfh-DEGs_in_CD4_TFH_between_BD_and_nonBD_groups_using_muscat
Caption: peripheral T cells in the scATAC-seq dataset and scRNA-seq dataset (Fig. 2c, Supplementary Fig. **5**)  Supplementary Data 5

Genes (243): ACAA2, ACBD6, ADSL, AHCY, AKNA, AKT2, ALDOA, ANAPC15, ANKRD39, AQP3, ARF3, ARHGAP4, ARHGDIB, ARID5B, ARIH2, ARPC1B, ARPC4, ATF7IP2, ATP6V0E2, BBLN, BIN2, BLVRA, BORCS7, C11orf98, C1QBP, CASP4, CBLL1, CCDC12, CCDC50, CCDC59, CD27, CD5, CD55, CD59, CD69, CD7, CDKN1B, CEMIP2, CHCHD3, CHMP4A, CLDND1, CLEC2B, CLPP, CMTM7, CNN2, CNOT1, COX5A, CRIP1, CSNK2B, CTLA4, CXCR4, CYB561A3, CYBC1, DCAF11, DDIT4, DDX27, DDX6, DENND1C, DNAJB1, DNPH1, DNTTIP2, DOK2, DTD1, DUSP2, DYNLT1, ECH1, EEF1G, EIF3H, EIF3I, EIF4H, EMD, EPN1, FAS, FBXO7, FCMR, FIBP, FLNA, FLT3LG, FTH1, G3BP2, GAPDH, GGCT, GLMP, GMFG, GYPC, H1-4, H2AJ, H3-3B, HARS1, HCFC1R1, HERPUD1, HIGD2A, HINT2, HMGB2, ICOS, IDH2, IK, INO80E, IRF1, ISCA1, ISG20, ITGB1BP1, JAKMIP1, JUNB, KLRB1, KXD1, LAG3, LAPTM5, LARP7, LEPROTL1, LGALS3BP, LGALS9, LIMS1, LITAF, MAD1L1, MAN2B1, MAP4K1, MAPK1IP1L, MED15, MGAT4A, MIA3, MICAL1, MINK1, MOAP1, MPG, MRPL10, MRPL19, MRPL54, MRPS24, MRPS7, MSC, MT1F, MTERF4, MTFP1, MVP, MYO1G, N4BP2L1, NAA10, NARF, NCBP2AS2, NDUFA11, NDUFA13, NDUFA9, NDUFB4, NDUFC2, NDUFV2, NELFE, NFKBIA, NKAPD1, NME2, NMRK1, NONO, NPDC1, NR1D1, OGDH, OLA1, OSER1, P2RY8, PARP1, PASK, PCGF5, PELI1, PEPD, PIEZO1, PIK3CD, PLSCR3, PPM1M, PPP6R1, PRDM1, PSMA1, PSMB6, PSMF1, PSPC1, PTMS, PTPN2, PTPRCAP, RAB37, RAB5C, RBM38, RC3H2, RCC1, RGS10, RHOG, RNASEK, RNF10, RNF213, RNF7, RRS1, RUNX3, SARAF, SARNP, SCAND1, SDHB, SDHD, SERINC5, SF1, SF3A2, SF3B4, SHFL, SIRT2, SLC25A5, SLC25A6, SLC2A3, SMAD3, SMAP1, SOCS3, SPAG7, SPOCK2, SRGN, STARD3, STN1, STRAP, STXBP2, TBC1D17, TCIRG1, TENT5C, THOC7, TKT, TMBIM4, TMED3, TMEM263, TNFAIP3, TNFRSF14, TRIB2, TWF2, U2AF1L4, UBAP1, UBE2V1, UCP2, UFD1, UQCRFS1, URM1, WAS, WASHC2A, WDR1, WIPF1, ZCRB1, ZDHHC12, ZFP36, ZMAT5, ZNF101, ZNF394, ZNHIT1
Column: 42003_2023_5420_MOESM8_ESM.xlsx-DEGs_in_CD4_TH1-DEGs_in_CD4_TH1_between_BD_and_nonBD_groups_using_muscat
Caption: peripheral T cells in the scATAC-seq dataset and scRNA-seq dataset (Fig. 2c, Supplementary Fig. **5**)  Supplementary Data 5

Genes (82): ALDOA, AQP3, ARHGDIA, ARPC1B, BBLN, BTG2, CBLL1, CCND3, CD6, CD69, CD7, CDC37, CDKN1B, CIRBP, COX4I1, COX5B, CRIP1, CSNK2B, CST7, CWC15, CXCR4, DDIT4, DNAJB1, DUSP2, EEF1B2, EEF1G, EIF5A, FLNA, FLT3LG, FTH1, FXR1, H3-3B, HERPUD1, HMGB2, HSPE1, ID2, IFITM1, IFITM2, IRF1, JUNB, LAPTM5, LIMS1, LITAF, MAPK1IP1L, MFNG, NACA, NCBP2AS2, NDUFA13, NFKBIA, NME2, NOL7, NSA2, P2RY8, PIN1, PLSCR3, POLR2F, POLR2I, PTPRCAP, RABAC1, RBIS, RNASEK, RSL1D1, SCAND1, SEMA4D, SERP1, SF3A2, SH3YL1, SHKBP1, SLC25A6, SMAP1, SNRPC, SNRPN, SOCS3, SOD1, SUPT5H, TIMP1, TKT, UBB, UBE2V1, UBXN1, ZFP36, ZFP36L2
Column: 42003_2023_5420_MOESM8_ESM.xlsx-DEGs_in_CD4_TH2-DEGs_in_CD4_TH2_between_BD_and_nonBD_groups_using_muscat
Caption: peripheral T cells in the scATAC-seq dataset and scRNA-seq dataset (Fig. 2c, Supplementary Fig. **5**)  Supplementary Data 5

Genes (750): AARSD1, ABCA7, ABHD14B, ABT1, ACAA2, ACBD6, ACP1, ADAM15, ADAM8, ADIPOR1, ADISSP, ADRM1, AGA, AGBL5, AGPAT4, AKT2, ALDOA, ALKBH7, ANKRD39, ANP32B, AP2M1, APH1A, AREG, ARF1, ARF5, ARHGAP1, ARHGDIA, ARHGDIB, ARID5B, ARIH2, ARL2, ARL4C, ARL6IP4, ARPC1B, ARPC4, ARRB2, ATAD2, ATF4, ATF7IP2, ATG2A, ATG4B, ATP5F1D, ATP5MC2, ATP5ME, ATP5MG, ATP5PD, ATP6V0C, ATP6V1G1, AUP1, AURKAIP1, BAG6, BBLN, BCAS2, BCKDHA, BCL2L1, BCL2L13, BCL3, BCL7B, BET1L, BIN1, BIN2, BLOC1S5, BLVRA, BNIP1, BOLA3, BORCS7, BRD3OS, BSCL2, BTF3, BTG2, BTG3, C11orf98, C12orf75, C14orf93, C15orf61, C18orf32, C19orf53, C1QBP, C8orf76, C9orf78, CACNA2D4, CAMLG, CAPG, CAPN1, CAPN15, CAPN2, CARHSP1, CASP4, CCDC124, CCDC25, CCDC50, CCDC59, CCND3, CD5, CD55, CD59, CD69, CD7, CD79A, CD99, CDKN1B, CDKN2D, CEBPZ, CES2, CFAP410, CFL2, CGRRF1, CHCHD3, CHLSN, CHMP3, CHMP4A, CHMP6, CHRAC1, CIMAP1B, CIRBP, CIZ1, CLASRP, CLEC2B, CLMB, CLP1, CLPP, CNBD2, CNOT1, CNOT3, CNPY4, COASY, COMMD3, COPS6, COX4I1, COX5A, COX6A1, COX7A2, CPQ, CREM, CRIP1, CRTAP, CSNK2B, CSRNP1, CTBP1, CTLA4, CWC15, CXCR4, CYB5A, CYB5R3, CYC1, DALRD3, DBNL, DCP1A, DCTN1, DCTN4, DDA1, DDIT4, DDRGK1, DDX19B, DDX28, DDX47, DDX50, DEDD, DEDD2, DGCR6L, DGUOK, DHRS12, DHRS4, DNAJB1, DNAJB6, DNAJB9, DNAJC30, DNAJC4, DNAJC7, DNTTIP2, DPH7, DRG1, DRG2, DSTN, DTD1, DUS3L, DUSP12, DUSP16, DUSP2, DUSP23, DUSP5, DYNLT1, DYNLT2B, EBP, ECH1, ECSIT, EDEM2, EDF1, EEF1A1, EEF1AKMT2, EEF1B2, EEF1D, EEF1E1, EEF1G, EEF2, EIF1, EIF1AD, EIF1B, EIF2A, EIF2S3, EIF3D, EIF3F, EIF3G, EIF3H, EIF3K, EIF3L, EIF4A1, EIF4EBP3, EIF4H, EIF5, EIF5A, ELF2, ELK1, ELOF1, EMC4, EMC6, EMD, EMG1, ENSA, ENTPD6, ERGIC3, ERP29, ERV3-1, ETF1, ETFB, EVI2B, EWSR1, EXOSC6, FAAP100, FABP5, FAHD2B, FAM177A1, FAM32A, FARS2, FASN, FAU, FBL, FBXL15, FBXL8, FBXO33, FBXO34, FIBP, FIS1, FLNA, FLT3LG, FOSL2, FOXN3, FRG1, FTH1, FTL, FTSJ1, FURIN, FXR1, FXYD5, G3BP2, GABARAP, GADD45A, GADD45B, GALNS, GALNT2, GAPDH, GATA3, GATAD2A, GET4, GGA3, GLRX3, GLUL, GNLY, GNPTG, GPR132, GPR146, GPSM3, GRPEL1, GTF3A, GUK1, GYPC, H2AJ, H3-3B, HADHA, HAUS3, HCFC1R1, HECA, HERPUD1, HIGD1A, HIGD2A, HINT1, HMGA1, HMGB2, HNRNPA0, HNRNPA1, HNRNPDL, HNRNPH3, HNRNPM, HOOK2, HOPX, HS1BP3, HSD17B10, HSF1, ID2, IDH2, IER2, IFITM1, IFITM2, IFRD2, IFT52, IGBP1, IGFLR1, IKZF5, IL2RG, INO80E, INPP5K, INTS11, IRF1, IRF2BP2, IRS2, ISCA1, ISG20, ISY1, ITGB1BP1, ITM2C, ITPK1, JUNB, KARS1, KBTBD4, KCNAB2, KIAA1143, KLF10, KLF13, KLHDC7B, KXD1, LAMTOR1, LAPTM5, LAS1L, LEPROTL1, LGALS1, LGALS3, LGALS3BP, LHPP, LIN7B, LIPT2, LITAF, LLPH, LOC102724023, LRPAP1, LSM4, LSM7, LY6E, LYPLA2, MAD1L1, MAD2L2, MAN2B1, MAP3K8, MAP4K1, MAPK1IP1L, MAPKAPK3, MCFD2, MCRIP2, MCUB, MDH2, MEA1, MED15, MED25, MGAT4A, MICOS13, MIF, MIF4GD, MIIP, MLF2, MLLT6, MLST8, MNT, MOAP1, MPG, MPST, MPZL3, MRPL10, MRPL11, MRPL14, MRPL30, MRPL38, MRPL40, MRPL45, MRPL49, MRPL54, MRPL55, MRPL9, MRPS12, MRPS2, MRPS24, MRPS30, MRPS34, MRPS7, MSC, MSRA, MTFP1, MTHFD2, MVD, MYCBP, MYG1, N4BP2L1, NAA10, NAA80, NACA, NARF, NBEAL1, NCBP2AS2, NCLN, NDUFA1, NDUFA11, NDUFA13, NDUFA7, NDUFA9, NDUFB10, NDUFB7, NDUFB8, NDUFB9, NDUFC2, NEIL2, NFE2L2, NFKBIA, NFKBIL1, NFU1, NINJ1, NKG7, NME1, NME2, NOB1, NOC4L, NOL12, NPDC1, NPM1, NR1D1, NR1H2, NR4A2, NSA2, NT5C3B, NUB1, NUDT16, OLA1, OSER1, OSM, OXA1L, P2RY8, P4HB, PABPC1, PAFAH1B3, PCGF5, PCIF1, PDAP1, PDCD5, PDE4B, PDE4D, PDK2, PDPR, PEDS1, PEPD, PER1, PET117, PEX10, PEX39, PFDN1, PFDN4, PFDN5, PFKP, PGAP3, PGGHG, PGLS, PHB2, PHF19, PHF20, PI4KA, PIGT, PIK3R5, PIM3, PIP4K2B, PLD3, PLEKHF2, PLP2, PLSCR1, PLSCR3, PMPCB, PNPLA6, POLR1C, POLR1D, POLR2C, POLR2D, POLR2I, POLR2J, POP7, PPA1, PPDPF, PPIB, PPT1, PQBP1, PRAF2, PRCC, PRMT2IP, PRORP, PRR14, PRR5, PSMA1, PSMA2, PSMB1, PSMB6, PSMC1, PSMD7, PSME1, PSMG4, PSPC1, PTDSS1, PTGDS, PTP4A1, PTP4A3, PTPN2, PTPN23, PTPRCAP, PXN, PYCR2, PYM1, R3HCC1, RAB11B, RAB5C, RABAC1, RABIF, RABL2B, RACK1, RALY, RASA3, RASSF5, RBCK1, RBM38, RBM8A, RBMX, RCC1, RELA, RGS10, RGS2, RHBDD2, RHNO1, RHOC, RIN3, RLIM, RNASEK, RNF125, RNF26, RNF7, RP9, RPP21, RPUSD1, RPUSD2, RPUSD3, RRS1, RSAD1, RSL1D1, RUNX3, RUSC1, RUVBL2, RWDD1, S100A10, S100A6, SAMSN1, SAP18, SAP25, SAP30BP, SARAF, SARNP, SBDS, SBF1, SCAND1, SCRN2, SDHA, SDHAF2, SDHB, SEC11C, SEC61B, SELENOK, SELENOW, SERP1, SF3A1, SF3A2, SF3B4, SFSWAP, SGSM3, SGTA, SH2B1, SH3BP1, SH3TC1, SH3YL1, SHISA5, SHKBP1, SIRT2, SIVA1, SLC25A5, SLC25A6, SLC2A3, SLC35A1, SLC35B1, SLC3A2, SLC71A1, SLC75A1, SLC9A3, SMDT1, SMIM10L1, SMIM12, SMIM26, SMIM29, SMIM7, SNAP47, SNRPB, SNRPC, SNRPD1, SNRPD2, SNRPF, SNRPN, SOCS1, SOCS3, SOD1, SOD2, SORBS3, SPAG7, SPATA20, SPECC1L, SQOR, SREK1IP1, SRGN, SRP14, SRP19, SSNA1, SSR2, ST13, ST6GALNAC6, STK16, STRAP, STXBP2, SUPT5H, SUPV3L1, SURF2, SURF4, SVBP, SVIP, SYNGR2, SYS1, SYTL3, SZRD1, TAF6, TAGLN2, TARBP2, TBCA, TCAF2, TCEA3, TEN1, TENT5C, TGIF1, THAP4, THOC7, THUMPD2, TIMM10, TIMM13, TIMM22, TIPARP, TKT, TMBIM4, TMEM205, TMEM208, TMEM219, TMEM256, TMEM42, TMEM62, TNFRSF14, TNFRSF18, TNFSF8, TOM1L2, TOMM22, TOR2A, TP53I13, TPD52, TPT1, TRADD, TRAPPC5, TRIP4, TRPC4AP, TSEN54, TSFM, TSPAN18, TUBA1C, TUFM, TXN, U2AF1, UBA7, UBE2D2, UBE2F, UBE2J1, UBE2J2, UBE2L6, UBE2M, UBE2V1, UBL7, UBXN1, UBXN6, UFC1, UFD1, UQCRB, UQCRC1, UQCRC2, UQCRFS1, URM1, UROD, UROS, UTP4, UXT, VAT1, VDAC2, VIM, VPS33A, VPS37B, VPS51, WAS, WDR13, WDR20, WDR76, WNT7A, YDJC, YJU2, YPEL5, ZBED1, ZBP1, ZBTB16, ZC3H12A, ZC3H3, ZDHHC24, ZFAND2A, ZFP36, ZFP36L2, ZFTRAF1, ZNF101, ZNF134, ZNF136, ZNF138, ZNF14, ZNF350, ZNF394, ZNF408, ZNF44, ZNF511, ZNF564, ZNF672, ZNF836, ZNF880, ZNHIT2, ZNHIT3
Column: 42003_2023_5420_MOESM8_ESM.xlsx-DEGs_in_CD4_TH17-DEGs_in_CD4_TH17_between_BD_and_nonBD_groups_using_muscat
Caption: peripheral T cells in the scATAC-seq dataset and scRNA-seq dataset (Fig. 2c, Supplementary Fig. **5**)  Supplementary Data 5

Genes (92): ARF1, ARHGDIA, ARPC1B, ARRB2, ATP5F1D, BIN1, BIN2, C12orf57, CALR, CD5, CD69, CD7, CIRBP, COX14, CRIP1, CRIP2, CSNK2B, DDIT4, DGUOK, DNAJB1, EEF1A1, EEF1B2, EEF1G, EIF1, EIF2A, EIF5, EIF5A, EMD, FAU, FLT3LG, FTH1, FTL, GPX4, HERPUD1, HNRNPDL, HNRNPM, HSP90AB1, HSP90B1, IFITM1, IFITM2, IL2RG, INO80E, IRF1, JUNB, KXD1, LEPROTL1, MAD1L1, MDH2, MICOS13, MRPL41, MRPL54, MRPS34, NACA, NCBP2AS2, NCF4, NDUFA13, NDUFB9, NME2, NOL7, NSA2, PABPC1, PELI1, PFDN5, PLP2, PLSCR3, POLR1D, PPDPF, PPIB, PRDX2, PRDX5, PSMA1, PSMA6, PTPRCAP, RAB5C, RABAC1, RCSD1, RNASEK, SARAF, SBDS, SCAND1, SF1, SF3A2, SH3YL1, SIGIRR, SIVA1, SMAP1, ST13, TAPBP, UQCRFS1, VSIR, YPEL5, ZFP36
Column: 42003_2023_5420_MOESM8_ESM.xlsx-DEGs_in_CD4_TREG-DEGs_in_CD4_TREG_between_BD_and_nonBD_groups_using_muscat
Caption: peripheral T cells in the scATAC-seq dataset and scRNA-seq dataset (Fig. 2c, Supplementary Fig. **5**)  Supplementary Data 5

Paper: PMC10582193 (part 4 of 5)
